Gene lists read by software from the paper's tables and supplementary files (Rummagene). Names were converted to human gene symbols, whatever the organism studied; row order is not kept.

Genes (10): TP53, IDH1, KMT2A, RUNX1, FLT3, BCOR, NRAS, NPM1, JAK2, IDH2
Column: fonc-10-599933.nxml--Spectrum

Paper: PMC7757414
